Paper: PMC11799152
Gene lists read by software from the paper's tables and supplementary files (Rummagene). Names were converted to human gene symbols, whatever the organism studied; row order is not kept.

Column: 41598_2025_88307_MOESM2_ESM.xlsx-RT4_FA_W-T_Gene
Genes (22): ABCF1, ACADVL, ADSL, AP2A1, DSG1, ELP1, FARP1, FLII, HUWE1, IFIT1, MT-ND5, MYBBP1A, NUP205, NUP85, PELO, PFKL, PGK1, PRKRA, TELO2, TMX3, TRMT61A, ZFYVE26

Column: 41598_2025_88307_MOESM2_ESM.xlsx-HT1197_AF_W-T_Gene
Genes (32): ACOX3, ALDH16A1, ARFGEF2, CAD, CCT3, CLIC4, DDX41, GANAB, GNB2, HK2, HSPA6, KRT2, KRT6B, KRT74, MRPL47, NPC1, NR2F6, NUP133, OLA1, PDCD6, PDCD6IP, PLEC, PXMP2, RARS1, RFC2, RIN1, RPL19, SNX9, SPARC, STIM1, SUPT6H, VPS13C
